Paper: PMC7331608
Source: Rummagene, which extracts columns of genes from supplementary tables. Genes are given as human symbols even where the study used another organism, and not in the table's order.

Column: 41598_2020_67114_MOESM1_ESM.docx-0-row_names_tT
Genes (55): AEBP1, FNDC1, FABP4, HBB, AOC3, DHRS9, HMCN1, NAP1L3, PLSCR4, SFRP2, SGIP1, PCDHB16, NTN4, NEXN, ISLR, HMOX1, MS4A6E, GUCY1A1, FAT4, CD72, ITGA10, MZB1, C1QA, FMO2, TMT1B, S100A9, PODXL, SFRP4, CD52, IGLL5, LTBP1, PRELP, OGN, CRISPLD1, MYH10, LEP, PPBP, CKAP2, IGH, PLD3, MGP, RCAN2, JCHAIN, COL21A1, ITGBL1, OMD, OLFML1, FAP, CD38, TMEM47, TNFRSF17, KCNT2, COMP, HECW2, ZFPM2

Column: 41598_2020_67114_MOESM3_ESM.docx-0-gene
Genes (43): EFEMP1, FAM13C, COL16A1, LDOC1, AJUBA, C2, NET1, FBLN5, MID1, CAV2, PTPN13, MS4A4A, PTPRK, RAB7B, AMOTL2, SLCO2B1, S100A9, CD300LF, FMOD, RCAN2, IGFBP7, LOXL1, BGN, PKIG, AKR1B1, GEM, TPBG, PPP1R3C, DKK3, MGAT1, AEBP1, PRELP, FOXC1, FZD6, SFRP4, HDGFL3, GARRE1, SCG2, BLVRB, GSTA4, HLA-DMB, CTSA, LGMN

Column: 41598_2020_Article_67114.nxml--Unnamed_0
Caption: mapped the 72 hub genes to the DEGs. 45 hub genes with logFC > **1**  The list of key genesCluster 1EFEMP1LOXL1BGNFBLN5ELNCluster 2HLA-DRAHLA-DMBHLA-DMACluster 3FZD6DKK3
Genes (10): HLA-DMB, LOXL1, FZD6, HLA-DRA, ELN, EFEMP1, FBLN5, DKK3, BGN, HLA-DMA
